Gene lists read by software from the paper's tables and supplementary files (Rummagene). Names were converted to human gene symbols, whatever the organism studied; row order is not kept.

Genes (25): CX3CR1, CD69, CD34, RUNX1, CXCR4, IL2RB, S1PR1, KIT, EOMES, ZBTB16, CCR7, NCAM1, KLRC2, KLRC1, CD19, ITGA5, PTPRC, LAMP1, SELL, IKZF2, KLRD1, RUNX3, CD14, ITGA1, RUNX2
Column: elife-80320.nxml--ANTIBODIES
Caption: analysis. The antibodies and kits used according to the manufacturer’s guidelines are listed in **Table 1**  Antibodies and kits used in flow cytometric analysisMarkerFc blocking agent (human)Anti-mouse FcγII/IIICD34CD45RACD45CD117CD94CD56CD16CD3CD14HLA-DRNKp44CD19CD122EOMEST-BETHELIOSPLZFCD107aGranzyme BPerforinIFN-γTNF-αRUNX1RUNX2RUNX3NKp46NKG2CNKG2ACD158a,hCD158b1/b2CD158iCD158e1/e2CD69CD49aCD49eCX3CR1CCR7CD62LS1PR1CXCR4Ki67StreptavidinFixable viability dyeKITSAnnexinV apoptosis detection kitFoxP3/Transcription Factor Staining Buffer set

Genes (201): TAP2, MAL, ELOC, SGCB, SPTSSA, MT2A, GBP1, BRCA1, MEX3D, SLC27A6, RBMX, RRM1, PLEK, UQCRC1, PRSS16, CA8, FARP1, MRPL13, RECQL, SNRPE, UBIAD1, IRAK1, PAICS, BORCS8, GPR183, CDKN2B, SLC39A8, HJURP, MT1E, EMP1, SUV39H1, MTMR2, SELENOI, LILRA2, PLA2G12A, SOD1, SRSF1, CYCS, DLGAP5, PCLAF, SPTSSB, TNIP2, UTP20, TIMELESS, PBK, GLRX, SPC25, BOK, LAMTOR3, RBM3, DSCC1, SEC13, E2F7, GTF3C6, FTSJ1, GPAT3, RAB27B, EIF5AL1, SELL, UGGT1, TMEM106C, SNCA, CENPA, CD70, NIBAN2, PLK1, CENPL, WSB2, NCAPH, EXOSC10, ANXA2, SLC38A5, SDHB, ARHGAP11A, ANLN, NELFCD, PSMB3, UQCR10, BRIP1, HPF1, FANCD2, TRMT5, MTFR2, GINS1, SKA1, PSMB4, TAS2R14, ANAPC10, MT1X, MRPL52, NUP93, GSTM3, ASPM, CCDC90B, PRIM2, SIGLEC6, CENPK, CCNB2, JCHAIN, RPP25, LYAR, CDK1, MRPL22, VMP1, GZMB, HPDL, ADA, CDKN2A, SLC35F6, PSMB2, ATP6V1C1, PIGF, SLC25A32, CALHM2, DBI, ARHGDIB, DSN1, SMC4, NEK2, B3GAT1, BCAS2, NOP2, MGST3, COX5B, ADGRG1, CCNA1, KNTC1, GNB4, RBM47, KNSTRN, CEMIP2, CCNB1, NQO1, DCAF13, LAT2, TIMM10, SLC25A5, CDK6, CCDC167, CCZ1, DNAJC15, CENPW, RBBP7, MCM10, KPNA2, COX7A2, POP4, SLC27A2, LDLR, NUDT5, NOL10, AURKB, EEF1E1, PKIA, GBP4, TTF2, SCML2, DEPDC1, GSS, RARS1, TXN, DIAPH3, GZMA, XRCC5, DONSON, PRDX3, FANCM, SCN2A, MT1F, ANKLE1, SCN9A, NLRP2, LRRC40, PTGIS, TLR3, COPRS, ARMC8, LACTB2, MACROH2A1, EPDR1, SRP19, FAM111A, PFDN1, GP5, CFH, TOP2A, MYBL2, SHCBP1, CD9, SF3A3, POP5, ZNF207, MT1G, DPP4, DERA, UPP1, ZC3H7B, EBP, CCNA2, SLIRP, FAM111B
Column: elife-80320-supp4.xlsx-Supplementary_file_4-Unnamed_1
Caption: most of the differentially expressed genes were direct transcriptional targets of RUNX2 (Figure 3C, **Supplementary file 4**)  Overlap of RNA-seq and ChIP-seq data sets

Genes (587): CLTC, TUBB4B, TCF19, GSR, CEP192, COPS3, NPTX1, E2F2, CX3CR1, COX8A, ANP32E, CCND2, NDUFA11, PLEKHG3, GUCD1, HNRNPD, TRAP1, CDC25C, CYB561D2, SHMT1, NUP205, PDCD5, CHAF1B, ATP5F1A, DKC1, MYO1C, CDC20, SAV1, SRPK1, CCND3, BOLA3, PSMA5, ACTR3, PHF5A, CBFB, CHLSN, SLC17A9, FAF2, LMNB2, DNMT1, MYBL1, NAGK, EIF2B2, NUSAP1, MDM2, RTKN2, NUP210, ATL3, TEDC1, ABHD3, IARS2, MYH9, TMEM50A, NT5E, GTSE1, NME1, BRIX1, C11orf58, THOP1, LMNA, DHX9, BUB1, COX20, YWHAZ, BAK1, CCT4, PNP, MLC1, PTTG1, HSPE1, TCP1, VARS1, UBXN2A, CDKN1A, IGF2R, SSRP1, MTCH2, NCAPG2, SNRNP25, SNX8, IMPA1, EMC6, MYL6, MYL12A, WDR1, IGFBP4, C12orf75, SLBP, NF2, CCT6A, ROMO1, CCNE2, HMMR, PIEZO1, TFDP1, CBX3, TAF12, E2F1, GMNN, CNIH4, EIF4G2, MAPK7, SNRPB, NUP37, MRPL20, SRSF7, AURKAIP1, H2AX, ARPC1B, VCP, CDC25A, SVIL, ATP5MK, CCT3, SH3BGRL3, PRC1, ECT2, PSMB6, CHCHD7, DAZAP1, AGK, MRPL34, COPS7A, ZMAT3, DDAH2, MRPL3, MCAT, TIAM1, IMMP1L, TPST2, SNRPD3, CDC42, SYPL1, JAZF1, MCM2, PRKX, TUBG1, CD320, TLNRD1, CSTB, ZWILCH, C1QBP, ATOSB, GMFB, DOCK10, CDC25B, API5, NUP62, CRELD2, TRIAP1, TUBA1C, DYNLL1, PHLDA2, ADRM1, NDUFB1, HSP90AA1, SEPHS1, PTPN9, GTF2E2, UBASH3B, HNRNPF, CIP2A, TMEM109, NDUFA6, KLF2, SPRED1, CAP1, RBM12, TXNDC17, LGALS1, ARL6IP1, LMNB1, WDR45B, NOL12, ADAM9, RPS27L, TUBB2A, DNAJC9, SLC25A3, HKDC1, BARD1, ELAVL1, H3-3B, CHEK1, RAC1, TIMM17A, HNRNPA2B1, GNA15, TMPO, TOPBP1, NUDT1, ANXA4, SAP30, LBR, RAP2B, CBX1, EXOSC3, N4BP2, SLC19A2, DNAJA1, RFK, NCAPG, RFWD3, TRA2B, CSE1L, GART, DICER1, ITGB1BP1, NTHL1, HAUS1, SRA1, RER1, PIM3, VDAC3, TBCB, PPIA, NDUFA2, MRPL47, MRPL4, UBE2N, HAT1, PPIF, EXOC5, GOT1, MRPL44, E2F8, CDC45, SCARF1, EBNA1BP2, PSMA3, ATP2A2, S100A4, MBNL1, HNRNPM, MCM7, SLC25A4, RRM2, ADSL, OSM, UBE2C, MRPL41, ARL6IP6, CHCHD1, NDUFAB1, GEN1, SEC22C, CPSF3, FUBP1, SLC37A1, HSPH1, LYSET, LIG3, GRAMD4, PA2G4, TEX30, CBX5, HELLS, BCLAF1, RAP2C, CFAP20, CYC1, PARPBP, PSMA7, KNL1, NCAPD3, P4HB, NDUFB2, RAP1GAP2, ARPC3, CSK, VIM, KIF2C, MAPKAPK5, HAUS8, RABL6, ARPC2, CIAO2B, PSMG1, EIF4E2, PRKAR2A, AHR, UQCRQ, SNRPF, PPIH, YBX1, SIVA1, FBXO5, RHEBL1, PPIB, ADK, YWHAB, RPA1, AHNAK, NUCB2, ATP5PF, RAD51C, TM9SF2, BORA, BIRC5, CEP55, MCUB, GCH1, CCT2, TBCCD1, POLE2, CEP76, TP53, CERS2, ARL2, DTYMK, YWHAQ, C1orf53, TRMT61A, SUSD1, FAM120A, WDR76, ESCO2, NUDT15, NDUFAF8, GGH, KIFBP, DHCR24, TNPO1, FAM177A1, EIF1AD, CLTB, LSM5, SRSF3, SNRPD1, ATP1B3, PGM2, TAF1B, TTC22, RPL22L1, NUP188, AP1B1, NUF2, AURKA, KRT10, COMMD4, SH3BP5, ZNF511, SLC7A6, GK5, PTP4A1, PSMA4, FZD6, UGCG, FBXO22, C17orf58, NCAPD2, NR2C2AP, FBXO6, CALU, HTATSF1, CHTF18, PCGF3, CORO1C, PDK3, YWHAE, TGFBR3, STX3, U2AF2, HNRNPAB, RAN, LMO4, NDUFA12, NUS1, SRP54, KIF14, FOXM1, EIPR1, SRSF2, PSMC5, CMSS1, IER3IP1, RRAS2, SPPL2A, ESYT1, B4GALT5, G3BP2, TACC3, CTSC, PHF19, TMSB10, OIP5, DNAJB11, MYORG, CNEP1R1, NQO2, MANF, DAD1, FBXO9, ATP5F1B, PSMD14, RAB8A, DSTN, ASF1B, HDAC1, LRRC58, CDKN2C, S1PR1, DDHD2, DDX39A, CTPS1, CHUK, SANBR, ILDR2, APAF1, PRNP, NDUFB9, PTBP1, UGP2, KLHL5, PCNA, NSD2, GTF2A2, KIFC1, TUBB, GPRIN3, EMP3, TXNDC9, FAABTP, RABIF, PDIA6, ODC1, NUDCD2, LZIC, HMGB2, MCMBP, DDB1, DHFR, ZDHHC20, EIF4G1, CYTH1, GNG5, HIVEP1, CLTA, SHKBP1, PRDX1, MAP3K8, MICAL2, NDUFB3, SAC3D1, TFRC, MRPL14, LIF, HSPA14, ZWINT, MPHOSPH6, GUCY1A1, SKA2, RIOK2, EIF4G3, EIF4EBP2, TNFRSF11A, CALM2, SPTBN1, ATF3, NASP, CAPZA2, TTLL12, DHX15, SOCS1, JPT1, ACAT1, MAPK6, LSM3, STMN1, PGP, STK35, ARF4, RCC1, UBE2T, PRELID1, SSBP4, GADD45GIP1, SLC16A1, SLC35B1, SAMHD1, ACAT2, ACTG1, IPO5, HSPD1, ADD3, S100A6, MKKS, FEN1, STIL, DENND1B, NDUFAF2, FUNDC2, GREM2, DNAJA3, KIF4A, RMI2, PSMC3, CLIC4, SNRPG, ATR, GINS2, RCN2, AIFM1, DEAF1, FLNA, TMEM97, PYROXD1, MAGOHB, VANGL1, H2AZ2, TALDO1, MCM6, CRK, SNX10, CDKN3, TRPV2, AP1M1, GRK6, IGFBP7, IFRD2, SNRPC, CCT5, DUT, POMP, RPL39L, CDCA7, ANKRD16, ATP13A3, MRPL16, NDUFV1, IFT25, CLPP, RNF125, SFPQ, CENPO, MZT1, VASP, MRPL18, PTGER4, MDH1, ACOT7, FAM169A, LPGAT1, MCM5, TYMS, HIGD1A, TRIP13, MFSD12, CFL1, TUBA1B, RAB5IF, CDCA8, TPM4, CACYBP, ACTB, CCDC47, NUP155, PEDS1, PLPBP, SLCO4C1, PSMB1, ALYREF, TST, WDR37, COX7C, PIDD1, FERMT3, PFN1, CTHRC1, NDUFB8, CASP7, PYCR2, DEPDC1B, HMGN1, ABRACL, CLPTM1L, MCM3, OSBPL3, PPP2R1B, PPP1R7, NFKB1, AEN, MRPL57, CD47, VBP1, TOMM40, LSM4
Column: elife-80320-supp4.xlsx-Supplementary_file_4-Unnamed_2
Caption: most of the differentially expressed genes were direct transcriptional targets of RUNX2 (Figure 3C, **Supplementary file 4**)  Overlap of RNA-seq and ChIP-seq data sets

Genes (451): RPL11, TC2N, LIMK2, NMUR1, RPS15, DSTYK, CDK19, GCC2, RPS21, HLA-A, SNX18, SUSD3, PLIN2, UTRN, TMEM245, ITGAL, TYROBP, CACNA2D4, TIGD3, FYN, EIF3G, EVL, JUN, ZNF274, SH2B1, CSAD, ANKRD11, DYNC2I1, IDS, HOXA10, MARCKS, RPL30, BCL2L11, RPL13, SESN2, GABARAPL1, OSBPL2, MCTP2, CBX7, RSF1, CAPN12, ATF4, RPS12, CHD9, KLHDC7B, PLP2, RAB37, DENND6B, ABCB1, DYNLT1, CHPF, NR1D2, RPS24, ANAPC13, RPL27A, GPATCH2L, RPS23, RPS25, BMF, TENT5C, SRGAP3, ETV6, FBP1, PARP8, HCST, RPL13A, GPR68, NR4A2, RGS16, CD7, FCGRT, VAMP3, ZSWIM1, SECTM1, B4GALT1, RPL21, APBB1, METRNL, CIRSR, NFKBIL1, KRT81, RPL29, COL23A1, RAB1B, UBXN1, RNF170, DAPK2, NOP53, FNBP1L, CLDN15, ZEB2, PTPN4, MYO7A, FCHSD1, NCR3, EEIG1, PLCD1, HPS4, FGR, ATXN7, CSF1R, TAB2, MTF1, CD300LB, RPS19, GNGT2, IKZF3, TPP1, RPL23A, RPL34, KANSL3, S100PBP, CXXC5, BDP1, CREBRF, CEBPD, TBXAS1, CD96, ADA2, SYNRG, GPR84, PLEKHG4, CCDC186, PARP3, TPD52L2, PREX1, DBN1, ZFP36L2, MAN1A2, CHCHD10, LRFN1, AIF1, RPS26, LY9, NCK2, RPL10, PCYOX1L, TOX, CTDSPL, ALOX5AP, SLA2, IRS2, CDK5R1, NCOA3, RPS3, CARMIL1, RNF187, RPL18, CMIP, APH1B, HLA-E, ZBTB38, PRAF2, IGF1R, ARHGEF9, CYP1B1, CD244, SPON2, ZMYM2, ZBTB20, KSR1, RPL35, SKAP1, ISOC1, KDM5A, KRT86, ST6GAL1, SYT2, EHD1, PRKRA, ZNF800, TMIGD2, B3GNT7, EPHA1, GATAD1, ZNF496, ATP8A1, PATL2, RXRA, KPNA4, CSNK1G3, TSPAN5, TUT7, NCR2, PRRC2B, PTBP3, PPP1R9A, ZNF3, ZNF44, ARHGEF12, DUSP2, CFLAR, PRKAB2, SETD5, CD247, NEURL2, RPS29, PCCA, WDR7, RUNX2, NUDT19, YPEL2, ARID5B, CITED2, MAP3K12, MAP9, TRIM69, CCDC91, ZBTB7A, TNFAIP3, BRD10, SYNGR3, ZNF292, OXNAD1, FAM8A1, ALDOC, LSP1, ARID4A, KLRD1, CBL, EOMES, MAP3K6, TRAPPC6A, AP3M2, TSTD1, RPL31, PPARA, SORL1, RPS27A, CAMLG, RPS28, CD81, SLC16A6, MMP25, RPL18A, RASGRP1, RPS10, RPS14, TMC4, NKG7, ITGAD, TSPAN14, RPL32, ZBTB16, CRTAM, DHRS3, RPS9, ZBTB4, CCR3, ZNF652, SLC16A3, DENND6A, KDM5B, FBLN5, ZBTB44, KMT2A, LPIN2, FMNL3, PTAFR, BLTP3B, MAF1, JUNB, STK17A, CIB2, TMX4, ZNF683, SLC39A6, ASB2, LYST, SLFN5, FGD3, ZNF718, ZAP70, NCOR2, RPS11, HDAC7, RPL36, RPL19, RPS18, ZBED5, KAT6A, UBA52, ORAI3, ZNF594, TPT1, JARID2, FOXO3, FBF1, GCNA, SETDB2, VPS28, RPL35A, MSI2, CD3E, NIPSNAP1, INPP5B, MCL1, PLAAT4, RASSF1, GYG1, POMC, TOX2, FUCA1, CXCR6, APOBEC3H, IRF9, SIDT2, RPL41, CD14, ABHD4, ZNF595, ADO, MAGEF1, ANXA9, CD2BP2, STK36, DSE, GATA3, HECA, RAP1GDS1, CPQ, SCAPER, ZNF133, RPL26, RBPJ, ZNF354A, TMEM167B, NFIL3, COA1, ATP6V0A1, ZFP36L1, PPP1R16B, PAG1, CCDC121, RNASET2, ARID4B, GGA1, CASTOR1, MSL2, RPLP2, CCNI, ZFC3H1, AKAP13, GRAMD1A, MRFAP1, PFKFB2, SYF2, SPOCK2, GRB7, KMT2E, ECH1, PLEKHO2, CCL4, ITM2C, ERGIC1, MED13, CYTH4, CCL3, RAB3GAP1, DNAJB2, ANKAR, ABCG1, RPL24, TTC3, TAF1D, KDELR1, CLOCK, GGA2, PAQR6, RGS3, ZFR2, LRP1, CSNK1D, DHTKD1, ARMH3, USP25, FGD4, PRKACB, CST7, MAVS, HIVEP2, SOX12, ABLIM1, NUDT18, EIF4A2, PITPNC1, CBX4, GGT1, TRAPPC9, POFUT4, NCAM1, ZYG11B, ANKRD12, NSA2, RPL14, PRPF6, SEC62, IRF2BP2, PLD1, TMEM217, ADAM8, ASAP1, CD38, ADPRH, RPL27, C17orf100, GFI1, CHST12, GIT2, FAM43A, RPL3, DPF3, ZBP1, HERC1, ATP5MC2, LYNX1, EFNA3, CSF3R, TRIM13, RPL7A, MIF4GD, CCL5, SUDS3, NME7, COX19, HIPK3, ACOXL, RASD2, ADAMTS1, ZNF853, ZNF546, PIK3AP1, SLC39A10, SRP72, HOXA7, CCNJL, FAU, THBS1, FBXL17, TPCN1, TSC22D3, ERMP1, FYB1, ZNF382, HSD11B1L, RPL37, ARRDC3, RHOQ, LY6E, ITGA2, NBR1
Column: elife-80320-supp4.xlsx-Supplementary_file_4-Unnamed_3
Caption: most of the differentially expressed genes were direct transcriptional targets of RUNX2 (Figure 3C, **Supplementary file 4**)  Overlap of RNA-seq and ChIP-seq data sets

Genes (199): CSF2RB, TMUB2, CHI3L2, SH2D1B, MACC1, SREK1IP1, CC2D1A, B4GALNT1, ALDH6A1, SDR42E1, SCML4, IRF8, ZNF717, RPL9, GLIPR1, MS4A7, ZNF862, MR1, BORCS7, KLRF2, MT-CO3, SIRPB1, PYHIN1, ZNF792, EXOC4, ISG20, MT-ND5, UBAP1, SLC14A1, CCL3L3, ARMCX3, RNF217, P2RX7, DPEP2, SPAG16, ARHGAP18, CLNK, CDIN1, MPEG1, BTN3A1, RPS27, TIE1, TXNIP, RACK1, PTPN14, MAST4, KLRC1, HYI, LPIN1, GPNMB, RPL37A, CD37, RAB3D, CD48, IL16, SLC7A7, TCEAL1, RTP4, ZMAT2, RNF41, CDH17, BCL2A1, CD200R1, CREG1, LILRB1, RGS1, GOLPH3L, SLC9A1, PRDM1, AOAH, RPS20, GIMAP1, ZNF226, PLPP6, HLA-DRA, CD84, GNG12, ZNF827, DTHD1, MT-CO2, CD2, PFDN5, ABHD14B, CSF1, IGBP1, C3orf52, MT-ND4, AMIGO1, CD101, HLA-DPA1, APOL1, EIF2AK2, RPS13, MNDA, ZNF57, ZNF677, UQCRB, SPMIP4, DLG3, CYTIP, ZNF283, CCL1, KLRC2, SERPING1, HLA-DPB1, CTSS, TOMM7, ITGA1, BTN2A1, PRRC1, MB, VNN2, KLRB1, PELO, CDHR1, ZNF814, NCF4, CD3D, ZNF320, CAMP, USP44, DHRS1, ELAPOR1, TRPS1, NTRK2, BORCS6, ZMYND8, GIMAP7, USP27X, HEG1, CASP8AP2, ZFP90, SPINK2, ZRSR2, CHD2, KCNE3, CYP26A1, CSTPP1, VEGFA, CYRIA, GIMAP8, B3GNT8, MTCP1, BACE1, SIRPG, ZNF430, GIMAP6, RPL39, GGACT, TMEM176B, HIBCH, CHD6, ZNF431, RPL38, ARSD, QTMAN, PPP1R3B, S100Z, NEK1, NDRG1, RPS15A, PAX8, ADGRG3, ADRB1, LDB2, RNMT, PPFIBP1, PLSCR1, RALGAPB, FRMD4B, IRF5, CEBPB, JAML, RABAC1, JRKL, CATSPER1, BEX4, RPS4X, CCL4L2, JAKMIP2, RAB20, OPHN1, FCN1, EIF3H, MT-CO1, PDK4, CXCL8, ZNF486, MT-ND2, ZNF808, SPP1, SLAMF8, DDX60L, LPAR3, RNF20, CTBS, MT-CYB, ASAH2B, RETREG1
Column: elife-80320-supp4.xlsx-Supplementary_file_4-Unnamed_4
Caption: most of the differentially expressed genes were direct transcriptional targets of RUNX2 (Figure 3C, **Supplementary file 4**)  Overlap of RNA-seq and ChIP-seq data sets

Genes (238): UPP1, TGFBR2, RGS17, ZNF585A, ZNF624, BRK1, CD160, ANO7, PPP1R26, GIMAP2, MCTP1, TRIM21, IL10RB, BTN3A1, APOL1, SPATS2L, CD84, MSN, IRF5, GNPDA1, GIMAP7, MAP1B, PTGFRN, GPNMB, LAX1, AOAH, KLRC1, NECTIN3, RAB15, TMT1A, MBNL3, SH2D1B, TRPS1, SLAMF6, CYRIA, TRIM22, IFTAP, GLIPR1, PSTPIP2, CCL4L2, GBP4, UBE2E3, GPC1, SMIM24, VWA5A, NDST1, GAB3, MAP4K1, SIGLEC14, PLEK, SEL1L3, DPEP2, NCF4, SIGLEC5, TCEAL3, NIPAL3, APOBEC3D, MOCOS, ATP6V1B2, JAKMIP2, LPAR3, PTMS, B2M, IL16, LPAR5, ZNF827, TIE1, SLC39A11, GOLGB1, SLAMF1, PTPN14, SLC25A12, GIMAP6, MPG, KLHL9, HSD3B7, ARSD, SORT1, KLHL6, GALM, NLRP3, HPGD, RHOC, PRMT2, ACOT4, EAF2, F11R, CHMP4C, ZNF772, RAB44, ITGA1, BTN3A3, GIMAP4, TMEM273, SLC1A3, GRK2, AKAP12, DTX3L, ORMDL3, CD200R1, KANK2, CSF2RB, SLAMF8, KLHL13, CEBPB, SAT2, SMURF2, CD8A, PMM1, RNF157, C1orf216, MITF, FERMT2, SYS1, BANK1, HLA-DMB, HOXB4, FANCL, CD86, RAB3D, CDHR1, ZBTB33, ZNF283, DNAJC13, BORCS8, TMEM171, TOM1L1, ADGRG3, LAT2, MAP7, WIPF1, GPAT3, IFI16, C1R, LRMDA, TIMP2, CMTM3, CTBS, SMIM10, GNS, CD101, PYHIN1, LIPG, RFLNB, CAMP, HOMER2, CYSLTR1, OPHN1, RALGAPA2, HOXB5, TAL1, ACTA2, CRIM1, GPR18, IFI27L2, B3GNT8, CD2, NCKAP1L, KLRG1, NPTXR, LMTK1, APBB2, MAP3K5, MINDY1, MPP1, KIAA1217, OSBPL7, CD48, MICALL1, B3GLCT, LDOC1, CTSZ, ZNF33B, PGAP6, CDC42BPA, PFDN5, HBP1, SLC35F6, LPIN1, GPR34, DTX3, PIR, LIX1L, CASP4, PRAG1, RPS27, ERAP2, KIAA0040, TTC39B, SLC24A3, IGFLR1, DAB2, GMPR, DPYD, DOK3, GPR82, MYO6, LAMP2, BTN3A2, PTGDR, KIAA0930, ADAM28, BRI3, CD37, TCEAL1, GCSAML, SH2D1A, CDKN2A, SLC18A2, CCL23, MCRIP1, TTYH3, GZMH, GATD1, C1QA, MRAS, ZNF808, FCGR2B, CMTM8, PTGER3, GRN, IL18, FDXR, FCMR, ATP11A, TCEAL8, RNF217, ARHGAP21, FAS, SLC35D2, P2RX7, CCL3L3, TOMM7, ETHE1, KCNK17, CDKN2B, BACE2, BEX4
Column: elife-80320-supp4.xlsx-Supplementary_file_4-Unnamed_6
Caption: most of the differentially expressed genes were direct transcriptional targets of RUNX2 (Figure 3C, **Supplementary file 4**)  Overlap of RNA-seq and ChIP-seq data sets

Genes (644): FIBP, BIN2, CAPZB, NDE1, ZNF641, RAPGEF1, BCO2, TP53INP1, SPECC1, MLLT6, TNK2, SNTB1, TRAPPC6A, GABARAPL1, PTPN2, CRYBG2, TNFRSF1A, BLVRB, STAT4, PRDX6, APBB1IP, INSIG1, ABTB1, DAPK2, ZBED5, LDB1, KCTD5, DMTN, ARSG, C8orf82, CD38, CASD1, BBC3, IL33R, PPP1R18, MGAT5, BRD3, CRACR2B, USP4, HTATIP2, CENPM, EIF3G, RNF44, PRKCB, RNF103, PAQR5, ARID1B, SETD4, SBF2, FOXO1, RPS27L, NAGLU, CDK5R1, STX3, DMAC2L, PSEN2, ICAM3, IL17D, ADGRE5, RALB, SPATA13, CCL5, HABP4, CMTM6, TTC14, PAFAH2, SLC4A4, NOP53, ADGRG5, HES6, ACP6, SPRY2, APLP2, NPC2, MAPKAPK2, PRDM11, AAK1, TUT7, TSPAN3, TAB1, CHST2, CABLES1, RETREG2, CTSA, PTGER4, SLAMF7, NKG7, TBC1D4, RMND5B, TMEM164, FBXL17, CYLD, CDKN2C, SLC44A2, TGFA, TBC1D22B, SMDT1, TOGARAM2, DUSP10, SRPK2, PIK3IP1, CD81, GDPGP1, PLCB2, PLEKHF1, BTBD2, RABGEF1, ZBTB16, BPTF, SPTLC2, TULP4, GNAQ, LAMP1, SP4, SYTL2, PRKCQ, FBP1, BCL9, AEN, HLA-E, ZDHHC14, MPST, CEBPD, SHISA5, KLHL36, TDRD7, FAM107B, LYN, CACNB3, DNAJB9, CCNJL, KCTD10, ZNF646, BCL9L, CARD6, ANKRD35, PIKFYVE, UBA7, RPS6KA5, CD96, ATP6AP1, SLC37A1, NPC1, TOX2, CCL3, ATP5MC2, POLR2L, RASAL3, RHOQ, GCLM, TMEM25, PLAAT4, LPXN, KLHL24, NFE2, MGAT4A, THEMIS2, ATP5F1E, KANK3, DUSP5, SASH3, TAPBP, LIMK2, LNPEP, BCOR, LTBP4, TMEM9, RASSF7, DNAJC8, TENT5C, AGAP3, NEDD9, SUN2, MRPS27, RRAGC, PTCH1, THBS1, SLC5A3, PRXL2C, PARP14, CTNNB1, SMIM29, DHRS7, PDCD4, CXXC5, BCR, GNGT2, STAT5A, DDX6, HSPA1A, NFKBIA, H1-10, SOS2, PNRC1, HSPA1L, ENC1, PNISR, FADS1, TST, SLFN5, FLCN, PHC1, ERMP1, APH1B, GSTP1, RHOBTB3, ZNF281, REPIN1, FLI1, KLRD1, LONRF3, ARRDC3, KLHL5, NBL1, HOXB3, RBCK1, ZBTB4, ZNF688, CLIC3, HERC5, UAP1L1, LUZP1, WNK1, TRPM7, TOLLIP, MIOS, SDCBP, EPS15, LPP, PIK3AP1, SQSTM1, FOXO3, SIK3, DHRS3, TAP1, PHLDA3, ADAM8, SUSD6, CDIPT, GNA13, CD63, ACAA2, ITGA6, EYA3, PDP2, ARF3, AGTPBP1, PLXNC1, HOXB2, FGR, TMEM217, AP1S2, C11orf68, RORA, ACTN1, HPS3, CFLAR, TYMP, HLA-A, IVNS1ABP, DENND4C, BMF, PJA2, MAN1A2, CYBA, IRF1, DUSP22, BLVRA, ZCCHC24, AACS, GMIP, COMMD6, APBB1, CPEB2, VAT1, SNX9, PTPRC, NPTN, CD164, SLC35A5, PLCB1, ETS1, CD2BP2, SLC25A53, FHIP1B, PGD, VAMP5, BST2, HMGCR, CDYL, FTH1, MAPK1, ATXN1, GRAMD1A, JMY, CALCOCO2, PRX, TIGIT, GSR, GLMP, TFEB, RAB27A, PDLIM2, C5orf63, NMUR1, STK17B, ARID5A, RABGAP1L, P3H4, SYNE2, NDFIP1, GFI1, TSEN54, FNIP2, ZNF595, PTAFR, RERE, CLN5, APMAP, ADRB2, BTG1, HERC1, LFNG, VANGL1, IRF2BPL, SMARCD2, PLCXD2, TADA1, ZNF140, PGPEP1, JAZF1, VPS37B, ITM2B, STK17A, FRA10AC1, CD151, TRIM69, SMPD3, PARP8, PXK, VOPP1, NAA16, PRKCA, ZDHHC3, BCL2L11, SLC49A3, COLGALT2, LY75, ALOX5AP, HIVEP3, EPB41, ZMAT3, SLC25A45, NACC2, VAMP3, VPS28, DRAXIN, SMPD1, SLC35E2B, CCL4, FTL, RPS29, GALNT10, ABHD2, SNAI3, RPL30, PLEKHO2, RAB33B, FGFR1, MEAF6, ARHGEF12, STK4, SMPDL3B, TCF7, PJA1, ADD1, CACFD1, ATP1B1, IKZF2, BMP1, NGLY1, TPRG1L, IDH2, ENPP4, SMIM14, NUDCD3, CYRIB, ZNF652, BAX, MDFIC, PSMB9, RPS19, GALNT3, PSAP, MMP24OS, ADPRH, CABIN1, PHACTR1, PIM2, NINJ1, FKBP10, TSPAN5, ZNF609, DGKZ, SMAD3, SLC12A6, HERPUD2, CISD3, ASAH1, GNG2, GPR84, TLE5, CCDC97, LAPTM5, FAM217B, INSR, HECTD4, ATP5IF1, CRTAP, RCHY1, SUSD1, GLCCI1, PTAR1, CST7, CTBP2, AKAP13, CXCR4, PPP1R12A, SESN2, BATF, DGCR6L, SOCS1, TAGAP, ELOB, MGAT2, IKZF3, UTS2, ECI1, HOXB6, FAM78A, SLC16A6, M6PR, SNX10, BAALC, ZNF174, GPCPD1, IRAK2, SLCO3A1, SYNE3, CTSC, MAPK13, MAPK11, ZC3HAV1, SRGN, SLC2A8, RPS28, ATP6V0A1, FUCA1, FCER1G, ARRDC1, YPEL1, SLA2, FLOT2, CTNNA1, ZFP36L2, NINJ2, MITD1, ITGB5, LBH, COPZ2, MAST3, SOCS2, TIAM1, ZFP36L1, SNX18, SQOR, IL2RB, BNC2, BROX, PITPNC1, SLC27A3, TOX, CCNY, TMEM141, MGAT3, GAB2, HIP1, COMMD7, ZNF700, UGP2, FNDC3B, GLUL, PBXIP1, CD59, TNFRSF10B, CPNE1, NCOA3, SGSH, UBE2L6, KDM5A, KLHDC7B, ERGIC1, HDC, NAPRT, FBXO2, NIT1, ITM2C, RAB7A, PFN2, PLXND1, NAALADL1, PCSK7, FRAT1, C1orf21, PDLIM1, SESN1, PLD1, TYROBP, HEMGN, PIK3CD, ANKRD12, ACSS1, STOM, NCAM1, GFOD1, HLA-B, RASA1, C3, SYNRG, GCH1, TNFSF14, CLSTN3, ARK2N, HLA-C, CNNM3, BRPF3, TNFSF12, XBP1, SH3KBP1, CCNYL1, TNFRSF14, SCARB2, BAZ2A, PDGFD, RPS27A, HNRNPLL, TRAF3IP3, PLCG2, PLAAT3, CREB3L2, LMO7, CNPY3, SELENOS, NEO1, AP2M1, STXBP5, CCPG1, CTR9, AKNA, PIK3R5, AKAP5, AP5Z1, CMC1, HLA-F, ABCA2, HPS4, NCR1, RABL2B, AMER1, USP48, PPDPF, CD244, TPT1, RNF166, UBE2H, FYN, USF1, SPART, NCS1, JAK1, CCDC69, OGA, CTSD, TNFRSF9, ZNF74, RAB1B, TLE1, FYB1, TSPAN31, MXD4, YPEL3, PDIK1L, EOMES, RICTOR, PRKAR1A, ABHD4, TSPAN32, PPP2R2B, CDKN1B, IFNAR2, EPAS1, LIMD2, H2AZ2, FGD3, SERF2, GRINA, GDF15, OSBPL8, TBCC, CAPG, MMP25, GYG1, ABCB1, SSH1, MVP, ARHGEF3, CCND1, ARHGAP26, SLC10A3, MSL2, MYORG, FAM117A, TLE4, ARHGAP9, CCNG2, NMT2, MYH10, TC2N, TPP1, SEL1L, PELI1, MAF, PRR5L, LNX2, CNN2, RGS9, EPG5, FMR1, EHD1, CAMK1D, NR3C1, SWAP70, TMEM64, GSKIP
Column: elife-80320-supp4.xlsx-Supplementary_file_4-Unnamed_7
Caption: most of the differentially expressed genes were direct transcriptional targets of RUNX2 (Figure 3C, **Supplementary file 4**)  Overlap of RNA-seq and ChIP-seq data sets

Genes (608): UBASH3B, PPM1G, TXNDC17, PSAT1, PIM3, OPN3, DSTN, PCBP3, PDIA6, NPTX1, SRSF9, IL4I1, IFT25, ARL4C, GPT2, SLC25A38, SSBP3, MTPN, ARF4, MRPS23, YWHAG, AIF1, SSB, COL6A1, HOXA10, IL21R, DLL1, ENOPH1, TPM4, CCT5, NDUFA6, RIMS3, CMPK1, MVB12B, DYNC2I2, EIF3J, SLC46A3, OSTF1, SYNJ2, SH3BP5, PTPRN2, INPP5A, EGR3, ALDOC, AURKAIP1, EIF2S2, DPY30, DDX19A, MCAM, BIN1, MANF, GBE1, COX8A, PABPC1, BHLHE40, AGPAT5, CSRNP1, WDR43, MFSD12, RHOU, SOX4, CD3E, IPO4, SNRNP70, SYNGR2, MRPS5, RAB34, MRPL4, CARS2, TRIM58, PALD1, INPP4B, LRRC28, MAFF, TPK1, CDC25B, CDC45, NAB1, KLRF1, RRBP1, MICAL2, MKNK2, LIG1, LDLRAP1, NAPG, BIRC3, CD109, MRPL20, ILF3, PLEKHG3, ATP1A1, FOS, RAN, FAM216A, S100A6, PFDN2, TRABD, RAP2B, PHLDA1, ZBTB46, PPP1R14B, HNRNPM, URI1, TSC22D3, SH2D2A, MRPS34, MYRF, PRIMPOL, PHB2, FSCN1, PRDX2, OGDH, IFITM2, TPST2, HM13, MYLIP, ANXA6, TBX21, PKM, HYOU1, SETMAR, GGT1, NCR2, SRSF2, NCOR2, C1QBP, SUPV3L1, RAB8A, PCDH9, CDC25A, PARP3, GNA15, ABLIM1, STS, TXNL4A, RPL4, PTP4A2, HNRNPAB, GPR68, H3-3B, MCRS1, RPL8, ALDOA, SPIRE1, TUBA4A, JTB, LTA, IL23A, TMEM167A, IL10RA, S100A4, HEXIM1, PLIN3, CREM, E2F1, DDX54, GNLY, SFXN1, ITGB3BP, MZB1, IMPDH2, UQCRFS1, ATP5PF, VIM, GINS2, KNOP1, FUT7, ZWINT, EIF3B, ADAM9, POLR2H, RAB29, VPS4A, KISS1R, TEX30, HSPA5, CTHRC1, YWHAQ, RNLS, VDR, RARA, ATP13A3, S1PR1, CD7, CRTAM, PRMT5, STAM, RCBTB2, RCL1, PFKL, LGALS3, EIF1, EIF4G3, LIM2, MADD, TPI1, PDIA4, NCR3, CDCP1, HSPA2, TMEM158, MYADM, ATP6V0B, YRDC, RUNDC3B, HK1, TMEM11, DARS1, CASS4, RAP2A, NDUFAB1, SCD, ATP10A, TFDP1, UHRF1, COTL1, CRLS1, SPOCK2, PLK3, CLDND1, SNRPD1, ANO9, GRAMD4, EVL, KDM4B, DDX18, MTHFD1L, LMNB1, INF2, MPC1, FH, MDH2, CCDC28B, SLC12A8, NRROS, RGS19, LAPTM4B, ACTG1, MRPS25, ALKBH5, LMO4, IER3, VAPA, ANAPC5, KDELR3, CCT7, LPAR1, NAP1L1, SLC7A5, CSDE1, GTPBP4, HLTF, IKZF1, TENT4B, POLE4, TRA2B, ID2, TMTC4, TNFRSF18, IER2, BAG3, SDCBP2, EIF1AX, IPO5, ING2, IGFBP7, ITGAD, ESYT2, JPT1, WDR54, CAMK4, HNRNPA2B1, HSP90AA1, IFT70A, SMCO4, NRIP3, AGO2, MXI1, BNIP3, RNF7, DUSP7, PLEKHO1, GLIPR2, SRPK1, DDIT4, TMEM147, SLX9, LCK, ATP5F1C, CCND3, RAB4A, ZWILCH, CAMK1, LONP1, SLBP, CCT2, CBX3, EEF2, PFKP, MRPL12, THOP1, RASSF2, SIT1, POLE2, MLLT11, TUFM, IQSEC1, RRM2, UGCG, POGLUT2, FASN, ATF7IP2, CDK5, RGS12, KRT10, NAB2, CARM1, FES, TMEM165, LZTS1, SAP30, CCT4, TFRC, HNRNPH1, KIR3DL1, HNRNPD, NSMF, GRAP2, CCDC137, P4HB, DOCK10, VCL, NFKB1, TNF, MARCKSL1, TMEM259, GAPDH, PRMT1, CCL18, EIF4G2, CHCHD2, RPRD1A, H2AZ1, AHR, SEH1L, TCF3, CDCA7, VDAC1, HSPB1, SNRPB, NUP205, PCID2, ZNF593, HIC1, ITGAX, CERCAM, MCM7, COX20, TTC33, TRAF4, DCTPP1, RIOX2, ATF4, CALR, SAMD1, PABPC4, ADCY7, JUND, TMSB10, SLC25A37, ANKRD37, CBR4, AURKA, RB1, PITPNM2, LGALS1, NEIL1, TRAP1, RGS10, CDCA7L, NANS, NSD2, HNRNPDL, CBLB, RRAS2, EBNA1BP2, DYNLL2, ZMYND10, ATG16L1, CSE1L, CXCR3, MRPL41, CFP, RUVBL2, RPL5, CHSY1, IL2RA, MTCH2, DDX21, BEND3, RAP1GAP2, ABI3, C11orf24, DNAAF5, PLAC8, FBXW9, RASA3, PKP4, POLR3K, KCMF1, LRPPRC, VASP, PRDX1, TUBB4B, DNAJB11, UBXN10, ATP5F1B, SH3BGRL3, CIAO2A, FILIP1L, PA2G4, NUDCD2, HCK, CDKN2D, HSPD1, IMMP1L, RARG, PPM1N, HOXA7, HSP90B1, RAMP1, TMBIM1, S100B, LST1, SUCLG1, TMEM163, NARF, RNASET2, PTBP1, FGFBP2, STARD7, UBE2J1, MYOM2, PGK1, HSPH1, DHX15, COLQ, PM20D2, NTRK1, YBX3, RBM8A, CCR7, MATK, CD247, CFAP20, TRIM8, KLF2, TRIM28, GALC, NDUFAF7, GRK5, SDF2L1, SERBP1, GAS7, LYRM4, MARCKS, NQO2, SNX5, ATOX1, GPR157, DUSP2, GNB2, SLC7A1, ADAP1, TCP1, SPIN1, CRYBG3, TAGLN2, NREP, HSPE1, ELK3, PLOD3, HYCC1, GTF2A2, ANP32E, NME4, YBX1, KIR2DS4, INO80E, RIF1, NDUFA12, TPD52, CD300A, EIF5A, GMNN, MTHFD1, CDKN1A, CCM2, HDAC3, WARS1, RPLP0, N4BP3, HOXA9, NPM1, ZAP70, RANBP1, RUNX3, IGF2BP3, NME1, CAST, ATP5MC3, SDHA, MPZL3, TIMM13, TDG, ENO1, PXN, TBCD, CMC2, CLIC4, ETS2, FKBP4, SIAH2, GGH, CENPV, YDJC, MPI, NUDT3, CETN3, GK5, TUBG1, LRR1, SND1, HDAC2, ANKRD27, VDAC2, HSH2D, LEF1, NDUFAF4, TTC3, FEN1, CD47, SRP72, NASP, EMD, TUBA1C, ALG5, TTLL12, CFDP1, IPO11, WDR53, PGAM1, NR4A1, JUNB, BACH2, MTLN, PECAM1, RAB1A, DENND6B, PRMT2IP, TGFBR1, CBFA2T3, SEMA7A, TLE3, NSUN2, NUCLEOLIN, FRG1, MAGOHB, RUNX2, CSNK1E, SHMT2, SRSF10, PIP4K2A, P4HA1, MRTO4, CD72, BYSL, CLPP, CTPS1, IL32, DHCR24, USP11, MASTL, NR4A3, SLC3A2, WDR5, RAB37, TRMT6, TESC, ARL5B, P3H1, NDUFC2, COXFA4L3, ADK, SBDS, SERPINB9, CITED4, FURIN, ANKZF1, PLXNA4, PAK1, SLC2A1, MAN2A2, HELLS, SLC38A2, FLNA, LMNA, POLR3G
Column: elife-80320-supp4.xlsx-Supplementary_file_4-Unnamed_8
Caption: most of the differentially expressed genes were direct transcriptional targets of RUNX2 (Figure 3C, **Supplementary file 4**)  Overlap of RNA-seq and ChIP-seq data sets

Paper: PMC9259014 (part 2 of 3)
